Gene lists read by software from the paper's tables and supplementary files (Rummagene). Names were converted to human gene symbols, whatever the organism studied; row order is not kept.

Genes (35): ADA2 ADAM9 ADAMTS9 ADGRA2 ADM ARL10 BACE2 COL12A1 COL6A1 CXCL8 CYB5D2 ELAPOR2 FUCA2 GPC1 HHIP ITGA6 KIAA1549L LAMB3 MANSC1 MMRN2 MTUS1 NF2 ORAI2 PDGFB RHBDF1 SERPINB2 SLC25A6 SPOCK1 SPRING1 STAB1 STC1 STC2 SYNJ2 TFPI TMEM50A
Column: 12943_2025_2488_MOESM1_ESM.pdf-0-Unnamed_0

Genes (34): ADGRG6 APLP2 ASPH ATP1A1 BMP2 BMPR2 BSG C1RL CCN1 CDH5 COL4A6 COPS6 CPQ CST3 DST F2R FLRT2 FSTL1 GLB1L IGFBP3 IL13RA1 IL32 ITPR3 KLF2 OXA1L PAPLN PLAU PTPRB SEMA6B SRGN TIMP2 TM4SF1 TNFRSF1B TSPAN15
Column: 12943_2025_2488_MOESM1_ESM.pdf-0-Unnamed_3

Genes (26): ABI3BP B2M C2orf69 CANX CD63 CNOT1 DCBLD1 DYSF GLG1 IGFBP7 IL17D LAMA4 MCL1 MEGF6 MYDGF NOTCH4 PGF PRXL2A PTDSS1 SEC61A1 SMPDL3A TGFB1 TGFBR2 TIMP2 TNFSF15 VAMP8
Column: 12943_2025_2488_MOESM1_ESM.pdf-1-Unnamed_0

Genes (42): ACVR1 ADGRG1 ARSK ATL3 BCL2L1 CLEC1A COPB2 CXCL1 DHRSX DNASE1 EPHB4 ERMP1 F11R FBN2 GLG1 GNAS GSN HERC4 HSD17B11 IGFBP1 IL17D KTN1 LAMC1 MBTPS1 MFGE8 MYCT1 MYDGF PDGFC PDGFRL PSAP SEC61A1 SEL1L3 SEMA3F SLC38A1 SLC9D1 SPNS2 STT3A SYT11 TCN2 TMED10 TNFSF15 VAMP8
Column: 12943_2025_2488_MOESM1_ESM.pdf-1-Unnamed_2

Genes (42): ANGPTL2 ATP11A ATP2B4 ATP8B1 AXL BCAP29 C14orf93 CHID1 CHSY1 CNPY4 CRELD2 CTHRC1 EPHB2 FAM20C HEG1 IFITM3 ITGA2 ITGBL1 LAMC2 LAMP1 LRRC32 LY96 MBOAT7 MERTK MMP16 MTDH NT5E PDGFA PLXND1 POSTN PPT1 S1PR1 SLC25A3 SLC29A1 SLC35F2 TMX3 TNFRSF10D UBE2J1 VAMP3 VASH1 VOPP1 VWCE
Column: 12943_2025_2488_MOESM1_ESM.pdf-2-Unnamed_0

Genes (42): ABCA3 ABHD15 ACVRL1 ADAM10 ADGRL2 ATP2A2 BCHE CD164 CD81 CLEC11A COL1A2 COL4A1 COL8A1 CPT1C CTSB DHRS4L2 ELOVL1 EMCN FSTL5 GBP2 HMOX2 LIPG LRIG3 MANF MDK METRNL NECTIN2 NICOL1 NID1 NPR3 PARP12 PROCR RTN4 SCARF1 SSR3 STX7 TCTN1 TLR4 TNFRSF10B TNFSF12 TSKU VEGFC
Column: 12943_2025_2488_MOESM1_ESM.pdf-2-Unnamed_3

Genes (42): ADCY4 BGN BMP1 CALCRL CALD1 CD46 CMKLR1 COL4A5 CREG1 CTSD DIPK2B EFEMP1 EMILIN2 ESAM F2RL1 FN1 FNDC3B GOLM1 LRRC17 LTBP1 LTBP3 NAXE NXPE3 PVR RPN2 RSPRY1 S100A10 SCCPDH SDCBP SDF2 SEMA3A SPARC SPTLC2 STING1 STOM THSD7A TIMM22 TINAGL1 TM9SF2 TMEM44 TNC TOR2A
Column: 12943_2025_2488_MOESM1_ESM.pdf-3-Unnamed_0

Genes (42): ADAM23 ANGPTL4 APLN ATP1B3 BDP1 BTD CCDC80 CCN2 CD99 CKAP4 COL27A1 COLEC12 CPD DIPK2A DPY19L1 EI24 FGFR1 FJX1 GIMAP1 HSP90AB1 HTRA1 IL18BP IL4R LAMB1 LRIG1 LTBP2 MPZL2 MYOF NENF OSTC PLAT PLSCR1 PMP22 PRSS3 PTPRF PTX3 PXDN QPCT ROBO4 RPN1 SCD5 TM9SF3
Column: 12943_2025_2488_MOESM1_ESM.pdf-3-Unnamed_3

Genes (42): ADAM15 ARL6IP1 CLDN5 CLSTN1 COL18A1 DCHS1 ECM1 EFNB2 ENTPD4 ESM1 EXT1 FAM174B FOCAD GAS6 GJA1 GPR176 HTRA3 ICAM2 IL6ST INHBA ITGA5 KDR KLF4 LAPTM5 LRRC8C MMP1 NGRN NHLRC3 NRP1 PCDH12 PLA2G12A PLXNA2 PRNP QSOX1 SCD SSR1 STX3 TIMP3 TNFSF10 TSPAN14 TSPAN18 VANGL1
Column: 12943_2025_2488_MOESM1_ESM.pdf-4-Unnamed_0

Genes (42): ADAMTS7 ADPGK ALDOA ARMCX2 ARMCX3 ATP6V0E1 BLTP2 CHST15 CLDN11 CMTM3 COL5A2 COX4I1 DKK1 DRAXIN EFEMP2 ENTPD1 ENTPD5 FADS2 FAT4 FLT1 GALNT7 GDF11 GRN IGFBP4 IL33R LAMB2 LAPTM4A LPCAT2 MARVELD1 MMP11 MTCH1 NID2 P2RX4 RNF144B SFRP1 SPATA20 SPCS3 SRPX2 TNFRSF10C TSPAN6 VAMP5 VEGFA
Column: 12943_2025_2488_MOESM1_ESM.pdf-4-Unnamed_3

Genes (42): APP ARB2A BMP4 C6orf120 CAV2 CFH COL4A2 CPT1A CSF2RB DKK3 ENG FAM131A FZD4 GIMAP2 GOLGB1 GPX3 IFI27 IFITM2 IGFBP2 IGFBP6 ITGB1 LAMA3 MATN2 MFAP2 MST1 NRCAM NTN4 PCYOX1L PON2 PRADC1 PTPRM RNPEP SLC7A7 STT3B STX4 TGOLN2 TM4SF18 TMEM109 TMEM184B TTYH3 VEGFB VWF
Column: 12943_2025_2488_MOESM1_ESM.pdf-5-Unnamed_0

Genes (42): ANGPT2 ANO10 ARHGEF10 CD9 CD93 CFI CRTAP CXCL2 DDOST DPP7 ECE1 EDN1 EMP1 FAM171A1 GALNT1 GDF15 GDF3 GPX7 HSPG2 IDE IGF2R ITGAV ITM2B LOXL2 MATN3 NDST1 NPC2 PDGFD PLTP PODXL SEC22C SLC38A2 SLC7A11 STX12 TEK TM2D2 TMED2 TMEM123 TNFRSF11A TRAM2 TSPAN3 YIPF5
Column: 12943_2025_2488_MOESM1_ESM.pdf-5-Unnamed_3

Genes (25): A2M ADGRL4 ANPEP BST2 C1orf54 CALR CALU CLU COL5A1 CRIM1 CYTL1 EPB41L3 GANAB GGH JAM3 LAMA5 LCAT MMRN1 NOTCH1 NUCB1 PLSCR4 PTPRE SERINC3 SERPINE1 TSPAN5
Column: 12943_2025_2488_MOESM1_ESM.pdf-6-Unnamed_0

Genes (24): BMP6 C18orf54 CCBE1 CCL2 CDC50A CXCL11 CYYR1 DNAJC10 DNAJC13 EGFL7 FBN1 GPX8 HPSE HUWE1 LTBP4 MCAM NBL1 PEAR1 PTTG1IP TGFBI THBS1 TIMP1 TMCC3 WLS
Column: 12943_2025_2488_MOESM1_ESM.pdf-6-Unnamed_3

Genes (50): A2M ABCA3 ABHD15 ABI3BP ACVR1 ACVRL1 ADAM10 ADAM15 ADAM23 ADAM9 ADAMTS7 ADAMTS9 ADCY4 ADM ADPGK ALDOA ANGPT2 ANGPTL2 ANGPTL4 ANO10 ANPEP APLN APLNR APLP2 APP ARHGEF10 ARL10 ARL6IP1 ARMCX2 ARMCX3 ARSK ASPH ATL3 ATP11A ATP1A1 ATP1B3 ATP2A2 ATP2B4 ATP6V0E1 ATP8B1 AXL B2M BACE2 BCAP29 BCHE BCL2L1 BDP1 BGN BMP1 NAXE
Column: 12943_2025_2488_MOESM1_ESM.pdf-57-Gene_Name

Genes (38): ADA2 BMP6 BMPR2 BSG BST2 BTD C1RL CALCRL CALD1 CALR CALU CAV1 CAV2 CCBE1 CCDC80 CCL2 CD164 CD63 CD81 CD9 CD93 CD99 CDH5 CFH CFI CHID1 CHST15 CHSY1 CKAP4 CLDN11 CLDN5 CLEC11A CLEC14A CLEC1A CLSTN1 CLU CMKLR1 CMTM3
Column: 12943_2025_2488_MOESM1_ESM.pdf-58-BMP4

Genes (47): CCN1 CCN2 COL18A1 COL1A2 COL27A1 COL4A1 COL4A2 COL4A5 COL4A6 COL5A1 COL5A2 COL6A1 COL8A1 COLEC12 COPB2 COPS6 CPD CPQ CPT1A CPT1C CREG1 CRELD2 CRIM1 CRTAP CSF2RB CST3 CTHRC1 CTSB CTSD CXCL1 CXCL11 CXCL2 CYB5D2 CYTL1 CYYR1 DCBLD1 DCHS1 DHRS4L2 DHRSX DKK1 DKK3 DNAJC10 DNASE1 DPP7 DPY19L1 DRAXIN DYSF
Column: 12943_2025_2488_MOESM1_ESM.pdf-59-COL12A1

Genes (49): ADGRL4 ARB2A EDN1 EFEMP1 EFEMP2 EFNB2 EGFL7 ELOVL1 EMCN EMILIN2 EMP1 ENG ENTPD1 ENTPD4 ENTPD5 EPB41L3 EPHB2 EPHB4 ERMP1 ESAM ESM1 EXT1 F11R F2R F2RL1 FAM131A FAM171A1 FAM174B FAM20C FAR1 FAT4 FBN1 FBN2 FGFR1 FJX1 FLRT2 FLT1 FN1 FNDC3B FSTL1 FSTL5 FUCA2 FZD4 GALNT1 GALNT7 GAPDH GAS6 GBP2 GDF11
Column: 12943_2025_2488_MOESM1_ESM.pdf-60-ECM1

Genes (48): ADGRA2 ADGRF5 ADGRG1 ADGRG6 CXCL8 GGH GIMAP1 GIMAP2 GJA1 GLB1L GLG1 GNAS GOLM1 GPC1 GPR176 GPX3 GPX7 GPX8 GRN GSN HEG1 HERC4 HHIP HMOX2 HPSE HSD17B11 HSP90AB1 HSPG2 HTRA1 HTRA3 ICAM2 IDE IFI27 IFITM2 IFITM3 IGF2R IGFBP1 IGFBP2 IGFBP3 IGFBP4 IGFBP6 IL13RA1 IL17D IL18BP IL32 IL33R IL4R IL6ST
Column: 12943_2025_2488_MOESM1_ESM.pdf-61-GDF3

Genes (49): ADGRL2 BLTP2 ELAPOR2 FOCAD ITGA2 ITGA5 ITGA6 ITGAV ITGB1 ITGBL1 ITM2B ITPR2 ITPR3 JAM3 KDR KLF2 KLF4 LAMA3 LAMA4 LAMA5 LAMB1 LAMB2 LAMB3 LAMC1 LAMC2 LAMP1 LAPTM5 LCAT LIPG LOXL2 LPCAT2 LRIG1 LRIG3 LRP10 LRRC17 LRRC32 LRRC8C LTBP1 LTBP2 LTBP3 LTBP4 LY96 MANF MANSC1 MATN2 MATN3 MBOAT7 MBTPS1 MCAM
Column: 12943_2025_2488_MOESM1_ESM.pdf-62-ITGA10

Genes (49): MCTP1 MDK MEGF6 MERTK METRNL MFAP2 MFGE8 MMP1 MMP11 MMP14 MMP16 MMRN1 MMRN2 MPZL2 MST1 MTUS1 MYCT1 MYOF NBL1 NENF NF2 NGRN NHLRC3 NID1 NID2 NOTCH1 NOTCH4 NPC2 NPR3 NR2F1 NRCAM NRP1 NRP2 NT5E NUCB1 NXPE3 ORAI2 OSTC OXA1L P2RX4 PAM PAPLN PARP12 PCDH12 PCYOX1L PDGFA PDGFB PDGFC PDGFD
Column: 12943_2025_2488_MOESM1_ESM.pdf-63-Unnamed_0

Genes (44): NECTIN2 PGF PLA2G12A PLAT PLAU PLSCR1 PLSCR4 PLTP PLXNA2 PLXND1 PMP22 PODXL PON2 POSTN PPT1 PRADC1 PRNP PROCR PRSS3 PSAP PTDSS1 PTPRB PTPRE PTPRM PTTG1IP PTX3 PVR PXDN QPCT QSOX1 RHBDF1 RNF144B RNPEP ROBO4 RPN1 RSPRY1 S1PR1 SCARB2 SCARF1 SCCPDH SCD5 SDCBP SDF2 SEC22C
Column: 12943_2025_2488_MOESM1_ESM.pdf-64-PEAR1

Genes (49): SEMA3F SEMA6B SERINC3 SERPINB2 SERPINE1 SFRP1 SIAE SLC25A6 SLC29A1 SLC35F2 SLC38A1 SLC38A2 SLC7A11 SLC7A7 SMPDL3A SPARC SPATA20 SPCS3 SPNS2 SPOCK1 SPTLC2 SRGN SRPX2 SSR1 SSR3 STAB1 STC1 STC2 STT3B STX12 STX3 STX4 STX7 SVEP1 SYNJ2 SYT11 TCN2 TCTN1 TEK TFPI TGFB1 TGFBI TGFBR2 TGOLN2 THSD1 THSD7A TIE1 TIMM22 TIMP1
Column: 12943_2025_2488_MOESM1_ESM.pdf-65-SEMA3A

Genes (46): CDC50A SLC9D1 STING1 TINAGL1 TLR4 TM2D2 TM4SF1 TM4SF18 TM9SF2 TM9SF3 TMCC3 TMEM109 TMEM123 TMEM184B TMEM44 TMX3 TNFRSF10B TNFRSF10C TNFRSF10D TNFRSF11A TNFRSF1B TNFSF10 TNFSF12 TNFSF15 TOR2A TRAM2 TSKU TSPAN14 TSPAN15 TSPAN18 TSPAN3 TSPAN5 TSPAN6 UBE2J1 VAMP5 VAMP8 VANGL1 VASH1 VEGFA VEGFB VEGFC VOPP1 VWCE VWF WLS YIPF5
Column: 12943_2025_2488_MOESM1_ESM.pdf-66-Unnamed_0

Paper: PMC12581312
